Gene lists read by software from the paper's tables and supplementary files (Rummagene). Names were converted to human gene symbols, whatever the organism studied; row order is not kept.

Genes (2007): A2ML1 AADAC AASS ABCA10 ABCA12 ABCA13 ABCA4 ABCA6 ABCA8 ABCB5 ABCD1 ABCG2 ABI3BP ABLIM1 ABO ABRA ACACB ACADL ACER1 ACKR1 ACOT7 ACOX2 ACOXL ACP3 ACP5 ACP7 ACR ACSS3 ACTC1 ACTG2 ADA ADAD2 ADAM12 ADAM33 ADAMDEC1 ADAMTS1 ADAMTS12 ADAMTS14 ADAMTS16 ADAMTS2 ADAMTS6 ADAMTS7 ADAMTS8 ADAMTS9 ADARB2 ADCY5 ADCYAP1R1 ADGRB2 ADGRB3 ADGRD1 ADGRE1 ADGRE2 ADGRF1 ADGRG2 ADH1B ADH1C ADH4 ADH7 ADHFE1 ADIPOQ ADIRF ADM5 ADRA1A ADRA2A ADSS1 ADTRP AGFG2 AGR3 AGRN AGTR1 AGTRAP AIF1L AIM2 AJAP1 AJUBA AK7 AKAP12 ALDH1A1 ALDH1B1 ALDH1L1 ALDH1L2 ALDH3A1 ALDH3A2 ALDH6A1 ALKAL2 ALOX12 ALOXE3 AMIGO1 AMIGO2 AMN AMOT AMPD1 AMTN AMY1A AMY1C ANG ANGPTL1 ANGPTL5 ANGPTL7 ANK2 ANKEF1 ANKFN1 ANKRD31 ANKRD35 ANKRD37 ANKS1B ANLN ANO1 ANO7 ANXA1 ANXA10 AOC3 AOX1 APBA2 APCDD1L APELA APLN APOC1 APOC2 APOD APOE APOL1 APOL2 APOLD1 AQP1 AQP4 AQP5 AQP7 AR ARC ARFGEF3 ARHGAP11A ARHGAP20 ARHGAP6 ARHGDIG ARHGEF26 ARHGEF38 ARHGEF39 ARL14 ARMC9 ARPC1B ARRDC4 ARSF ARSI ARSJ ART1 ART4 ARTN ASB11 ASCL2 ASIP ASPA ASPN ASXL3 ATF3 ATOH8 ATP12A ATP13A4 ATP1A2 ATP1B2 ATP2B2 ATP6V0A4 ATRNL1 AUNIP AURKA AURKB AZGP1 AZIN2 B3GALT5 B3GNT6 B4GALNT1 BAG2 BAIAP2L2 BARX2 BASP1 BATF2 BCAS1 BCAT1 BCL2L15 BEND5 BEND6 BEND7 BEX2 BEX4 BFSP1 BHLHE40 BICDL2 BLM BMP1 BMP3 BMP4 BMP5 BMP7 BMP8A BMX BNC1 BNIPL BOC BORA BPIFB2 BRCA2 BRSK2 BSPRY BST2 BTC BTG2 BTNL9 BUB1 BUB1B C10orf90 C12orf75 C14orf132 C16orf89 C1QTNF2 C1QTNF4 C1QTNF6 C1QTNF7 C1orf115 C1orf210 C2CD4A C2CD4B C3orf80 C6 C6orf141 C7 C8orf34 C8orf88 C9 C9orf152 CA1 CA13 CA2 CA3 CA4 CA8 CA9 CAB39L CACNA2D2 CACNA2D3 CACNB4 CADM2 CADM3 CALHM6 CALML6 CALU CAND2 CAPN14 CAPN5 CAPN6 CAPN8 CAPN9 CASP12 CASP5 CAV1 CAVIN2 CBLN1 CBR3 CCDC110 CCDC148 CCDC194 CCDC85A CCDC87 CCER2 CCL11 CCL24 CCL28 CCL7 CCN4 CCN5 CCN6 CCNA1 CCNB2 CCNE1 CCNF CCR3 CCR8 CCT6A CD180 CD1C CD207 CD274 CD276 CD300LF CD300LG CD34 CD38 CD55 CD70 CD80 CDC20 CDC25B CDC45 CDC6 CDCA3 CDCA5 CDCA8 CDH11 CDH12 CDH19 CDH20 CDH3 CDKN2A CDKN3 CDNF CDO1 CDON CDR2L CDSN CEACAM1 CEACAM5 CEACAM6 CEACAM7 CEL CELSR3 CENPA CENPE CENPF CENPI CENPN CEP55 CERCAM CES1 CFAP251 CFAP91 CFD CFH CFTR CGAS CGB7 CGB8 CGN CGNL1 CGREF1 CH25H CHAD CHADL CHDH CHEK1 CHGB CHI3L1 CHIT1 CHL1 CHPT1 CHRDL1 CHRDL2 CHRM1 CHRM3 CHRNA1 CHRNA9 CHRND CHST1 CHST11 CHST15 CHST2 CHST9 CIDEA CIDEC CILP CIMAP2 CIMAP3 CIMIP2A CKAP2 CKAP2L CKS2 CLC CLCA4 CLCNKB CLDN10 CLDN11 CLDN14 CLDN3 CLDN4 CLDN7 CLDN8 CLEC3B CLEC4F CLGN CLIC3 CLIC6 CLMB CLMN CLSPN CLU CMA1 CMPK2 CNGB1 CNMD CNN1 CNTFR CNTN3 CNTNAP2 CNTNAP3 CNTNAP3B COBL COL10A1 COL11A1 COL12A1 COL13A1 COL14A1 COL16A1 COL17A1 COL1A1 COL1A2 COL21A1 COL22A1 COL24A1 COL27A1 COL28A1 COL3A1 COL4A1 COL4A2 COL4A5 COL4A6 COL5A1 COL5A2 COL5A3 COL6A1 COL6A3 COL7A1 COL8A1 COLGALT2 COMP CORO2B COX7A1 CP CPE CPEB1 CPNE5 CPXM1 CPZ CRACDL CRACR2B CRCT1 CREB3L4 CREG2 CRHBP CRISP2 CRISP3 CRLF1 CRNN CRTAC1 CRYAB CRYBG2 CRYM CSAG1 CSF2 CSMD2 CSPG4 CSRNP1 CSRNP3 CST1 CST6 CSTA CSTB CTHRC1 CTSC CTSL CTSV CTTNBP2 CX3CL1 CXCL1 CXCL11 CXCL13 CXCL17 CXCL6 CXCL8 CXCL9 CXCR2 CXXC4 CYBRD1 CYP11A1 CYP19A1 CYP1A1 CYP21A2 CYP27B1 CYP27C1 CYP2C18 CYP2C19 CYP2C9 CYP2E1 CYP2F1 CYP2J2 CYP3A4 CYP3A5 CYP4A11 CYP4B1 CYP4F12 CYP4F3 CYP4X1 CYP4Z1 CYSRT1 CYTL1 DACT2 DAGLA DAPL1 DBNDD1 DCBLD1 DCBLD2 DCSTAMP DCT DDAH2 DDN DDX60 DDX60L DEFB103A DEFB103B DEFB4A DEGS2 DEPDC1 DEPDC1B DEPP1 DEPTOR DERL3 DGKB DHRS2 DHRS7C DIO3 DISP2 DKK1 DKK2 DKK4 DLEU7 DLG2 DLGAP3 DLGAP5 DLK1 DLX2 DMP1 DMTN DNAH17 DNAH5 DNASE1L3 DNER DNMT3B DOC2B DPF1 DPP4 DPT DRD2 DSC1 DSG4 DTL DTNA DTX3L DUSP1 DUSP5 DYNAP DYNLT4 E2F1 E2F7 ECHDC2 ECHDC3 ECM1 ECRG4 EDA EDN3 EFHD1 EGF EGFL6 EGLN3 EGR1 EGR3 EHF EIF2AK2 EIF4EBP3 EIF5A2 ELAPOR1 ELAVL2 ELF3 ELF5 ELN ELOVL6 EMCN EMILIN1 EMP1 EN1 ENAH ENDOU ENHO ENKUR ENPP3 ENPP4 ENPP5 ENTPD2 ENTPD7 ENTPD8 ENTREP1 EPB41L4A EPHA6 EPHA7 EPHB2 EPHB6 EPHX1 EPHX2 EPHX3 EPS8L2 EPSTI1 ERBB4 ERC2 ERFE ERVMER34-1 ESM1 ESPL1 ESRRG ETNK2 ETV1 ETV7 EVA1A EVA1C EVPL EVPLL EXO1 EXPH5 EXTL1 EYA1 EYA2 F10 F2RL1 FA2H FABP12 FADD FADS3 FADS6 FAIM2 FAM107A FAM110D FAM111B FAM149A FAM153A FAM167A FAM180B FAM184A FAM221A FAM3B FAM3D FAM89A FAP FBLIM1 FBN2 FBXL16 FBXO2 FBXO39 FBXO40 FCER1A FCER1G FCER2 FCGR1A FCGR3A FCRL5 FEN1 FER1L6 FERMT1 FEZ1 FGF10 FGF2 FHAD1 FHIT FHL1 FHL5 FJX1 FKBP10 FLRT2 FLRT3 FMO2 FN1 FN3K FNDC1 FNDC4 FNDC5 FOLR1 FOLR3 FOS FOSB FOXA1 FOXC1 FOXD1 FOXI1 FOXM1 FOXP3 FPGT-TNNI3K FPR3 FRAS1 FREM1 FRZB FSCN1 FST FUT2 FUT3 FUT6 FXYD1 FXYD2 FXYD5 FXYD6 FZD2 GABRR2 GAL GALNT12 GALNT16 GALNT5 GALNT6 GAMT GARIN4 GAS2 GASK1A GAST GATM GBP5 GBP6 GCNT3 GCOM1 GDF1 GDPD2 GDPD3 GFI1 GFRA1 GFRA3 GGT6 GGTA1 GINS1 GIPC2 GJA1 GJB1 GJB4 GJB6 GJC1 GLB1L2 GLDC GLIS1 GLRB GLYATL1 GLYATL2 GNA12 GNAZ GNLY GNMT GOLGA7B GP2 GPC3 GPC6 GPD1 GPD1L GPM6A GPNMB GPR153 GPR158 GPR17 GPR176 GPR27 GPR3 GPR39 GPRIN1 GPRIN2 GPT GPT2 GPX3 GPX8 GREB1L GREM1 GREM2 GRHL3 GRIA2 GRIK2 GRIK3 GRIK5 GRIN1 GRIN2A GRIN2D GRP GSDMA GSDME GSN GSTA1 GSTM5 GTSE1 GTSF1 GUCY2C GULP1 GYS2 GZMB HAMP HAPLN1 HAS2 HBA1 HBA2 HBB HBEGF HECW1 HELZ2 HENMT1 HEPACAM2 HEPHL1 HERC5 HERC6 HES6 HFM1 HID1 HIF3A HJURP HK3 HLA-A HLA-B HLF HMCN2 HMGA2 HMGB3 HMGCLL1 HMGCS1 HMGCS2 HMMR HOGA1 HOMER3 HOPX HOXA1 HOXA10 HOXA2 HOXA5 HOXA7 HOXB3 HOXB7 HOXC10 HOXC13 HOXC4 HOXC6 HOXC8 HOXC9 HOXD10 HOXD11 HOXD13 HPGD HRCT1 HS3ST2 HS3ST6 HSD11B2 HSD17B6 HSF2BP HSPB6 HTR7 HTRA3 ICA1 ICOS ID4 IDO1 IFI27 IFI30 IFI35 IFI44 IFI44L IFI6 IFIH1 IFIT1 IFIT2 IFIT3 IFITM1 IFITM3 IFNE IGF2BP1 IGF2BP2 IGF2BP3 IGFBP5 IGFL2 IGFL3 IGFN1 IGLL5 IGSF1 IGSF10 IKBIP IKZF2 IL11 IL11RA IL12A IL12RB2 IL13RA2 IL17RD IL1A IL1R2 IL1RN IL21R IL24 IL2RA IL31RA IL33 IL34 IL36A IL36G IL36RN IL38 IL4I1 IMPDH1 INHBA INMT INPP5J INSIG1 INSYN1 IQCN IRS1 ISG15 ISG20 ITGA11 ITGA3 ITGA6 ITGAV ITGB4 ITGB6 ITIH5 ITLN1 ITM2A JAG1 JAM2 JUND KANK4 KCNA2 KCNA5 KCNB1 KCND2 KCNG1 KCNH8 KCNIP1 KCNJ16 KCNK15 KCNK5 KCNS1 KCNS2 KCNT1 KCNT2 KEL KHDC1L KIAA1549L KIF14 KIF18A KIF18B KIF20A KIF23 KIF26B KIF2C KIF3C KIF4A KIF5C KIFC3 KLF15 KLF2 KLF4 KLF8 KLHDC7B KLHDC8A KLHDC9 KLHL33 KLK1 KLK14 KLK5 KLK6 KLK9 KMO KNL1 KPLCE KPNA2 KREMEN2 KRT13 KRT14 KRT15 KRT16 KRT17 KRT19 KRT24 KRT3 KRT31 KRT36 KRT4 KRT6B KRT6C KRT7 KRT75 KRT76 KRT78 KRT79 KRT8 KRTAP3-2 KY KYNU L3MBTL4 LAG3 LAIR2 LAMA1 LAMA3 LAMB3 LAMB4 LAMC2 LAMP3 LAMP5 LANCL3 LAPTM4B LAX1 LBP LCE1F LCE2A LCE2D LCE3D LCE3E LCN10 LCN12 LCN6 LDB3 LDHD LDLRAD1 LDOC1 LEPR LGALS1 LGI1 LGI3 LGI4 LGR5 LGR6 LHB LIFR LILRA4 LILRB1 LILRB4 LIMK1 LIMS2 LIPG LIPH LMAN1L LMOD1 LMTK1 LNX1 LONRF1 LONRF2 LOX LOXL2 LPAR3 LPCAT1 LPIN1 LPO LRFN5 LRP12 LRP1B LRRC15 LRRC17 LRRC2 LRRC24 LRRC26 LRRC31 LRRC4C LRRC7 LRRK2 LRRN4CL LRTM1 LSMEM2 LTBP1 LTBP4 LTF LUM LURAP1 LUZP2 LY6E LY6K LYPD1 LYPD5 LYVE1 LZTS3 MAB21L1 MAB21L2 MAB21L4 MACC1 MACROD2 MAFF MAGEA11 MAGEA3 MAGEA4 MAGEA6 MAGEB2 MAGED4 MAGED4B MAGI1 MAGI2 MAL MAMDC2 MAML3 MANSC1 MAOB MAPK8IP1 MAPT MARCKSL1 MATN3 MCEMP1 MCF2L MDFI MEAK7 MEGF10 MEIS1 MELK MEOX2 METTL24 MFAP2 MFAP4 MFSD6L MGAM MGAM2 MGLL MGP MGST2 MIA MICAL2 MISP MISP3 MLPH MLXIPL MMEL1 MMP1 MMP10 MMP11 MMP13 MMP14 MMP27 MMP3 MMP7 MMP9 MMRN1 MOV10L1 MPP2 MPP7 MPPED2 MPZ MRAP2 MRGPRX3 MSANTD3 MSC MSN MSR1 MSRB1 MSTN MSX2 MT1A MT1G MT1H MT1M MT3 MTBP MTFR2 MTHFD1L MTUS2 MUC15 MUC19 MUC20 MUC21 MUC4 MUC5AC MUC5B MUC7 MUCL1 MUCL3 MX1 MYBL2 MYBPH MYCN MYEOV MYH1 MYH11 MYH14 MYH3 MYL4 MYLK4 MYO10 MYO1B MYO3B MYO5A MYO5C MYOC MYOCD MYOM1 MYRIP MYZAP MZB1 N4BP3 NAALADL2 NANOS3 NBEA NCAPG NCAPH NCCRP1 NCMAP NDC80 NDNF NDRG2 NEBL NECAB1 NEIL1 NEIL3 NEK2 NELL2 NETO1 NETO2 NEU2 NFIA NFIB NFIX NICOL1 NID1 NID2 NIPSNAP3B NKD2 NKX2-3 NKX2-8 NKX3-1 NLGN1 NLRP10 NMB NME5 NMU NOS1 NOSTRIN NOVA1 NOX4 NOXA1 NPAS3 NPDC1 NPM2 NPPC NPR1 NPR3 NPTXR NPW NPY1R NPY2R NR3C2 NR4A1 NR4A2 NR4A3 NR5A2 NREP NRG1 NRG2 NRIP3 NRN1 NRTN NRXN1 NRXN3 NSUN7 NT5C1A NTF3 NTN4 NTRK1 NTRK2 NTRK3 NTS NUAK2 NUCB2 NUPR2 NWD1 NXF3 NXPE2 NXPH3 NXPH4 NYNRIN OAS1 OAS2 OAS3 OASL OCA2 OCIAD2 OCLN ODAM ODAPH ODC1 OLFML2B OLR1 OR13H1 OR2I1 ORC1 OSR1 OTOP2 OTOP3 OTX1 OXGR1 P2RY6 P3H1 P3H2 P3H4 P4HA2 P4HA3 PACRG PADI1 PAEP PAIP2B PAK3 PALM PARD3B PARM1 PARP12 PARP14 PARP9 PAX1 PAX3 PAX9 PBX1 PCDH17 PCDH19 PCDH7 PCDH9 PCDHGA2 PCDHGC5 PCK1 PCLAF PCLO PCOLCE2 PCP4 PCSK2 PDCD1LG2 PDE11A PDE2A PDE4C PDE6G PDE8B PDGFD PDK4 PDLIM2 PDLIM7 PDPN PDZD4 PDZK1IP1 PDZRN4 PEBP4 PEG3 PENK PER1 PER2 PERM1 PF4 PFKFB1 PFKFB4 PFN2 PGA3 PGCKA1 PGD PGLYRP4 PGM5 PGR PHGDH PHYH PHYHD1 PHYHIP PI15 PI16 PI3 PID1 PIF1 PIGR PIM2 PIP PITX1 PITX2 PKDCC PKHD1L1 PKMYT1 PKP2 PLA2G2A PLA2G2F PLA2G4D PLA2G7 PLAAT1 PLAAT2 PLAAT5 PLAC1 PLAC9 PLAG1 PLAGL1 PLAU PLCB4 PLCXD2 PLCZ1 PLEK2 PLEKHA6 PLEKHB1 PLEKHG4B PLEKHG6 PLIN1 PLIN4 PLIN5 PLK1 PLLP PLN PLOD1 PLOD2 PLP1 PLPP3 PLPP4 PLS1 PMEL PMEPA1 PMFBP1 PMP2 PNLIPRP3 PNPLA1 PNPLA7 PODN PODNL1 PODXL2 POGLUT2 POPDC3 POSTN POU2AF3 POU3F1 POU3F3 PPARG PPARGC1A PPDPFL PPFIA2 PPIF PPIL6 PPL PPM1L PPP1R14C PPP1R1A PPP1R1B PPP1R1C PPP1R3C PPP1R9A PPP4R4 PRELID3A PRELP PREX2 PRG4 PRIM2 PRIMA1 PRKAA2 PRKAR2B PRKN PRLR PRNP PROC PROCR PRR11 PRR15L PRR4 PRR9 PRRG3 PRSS23 PRSS27 PRX PSCA PSMA6 PSMB9 PSORS1C1 PSRC1 PTCH2 PTGES PTGFR PTGIS PTHLH PTK7 PTN PTPN5 PTPRN PTPRN2 PTPRQ PTPRZ1 PXDN PYGM QRFP RAB11FIP1 RAB17 RAB31 RAB42 RAD51 RAD51AP1 RADIL RAET1E RAG1 RAI14 RAI2 RALGPS1 RANBP3L RAP1GAP RASD1 RASD2 RASGEF1A RASGRF1 RASL11A RASL11B RAVER2 RBBP8NL RBM11 RBM20 RBP1 RBP4 RBP7 RCAN2 RCN3 RDH16 REEP2 REEP6 RELN RERG RERGL RFC4 RFX8 RGL3 RGMA RGN RGS11 RGS20 RGS4 RGS6 RHBG RHCG RHEBL1 RHOU RIC3 RIGI RIIAD1 RIMS1 RIMS4 RMND5B RNASE2 RNASE4 RNASE7 RND2 RND3 RNF112 RNF125 RNF150 RNF180 RNF183 RNF208 RNF224 RNF225 ROBO2 ROPN1B ROR1 ROR2 RORB RORC ROS1 RPE65 RPH3AL RPS6KA4 RPS6KA6 RRAGD RSAD2 RSPH14 RSPO1 RSPO3 RTP4 RUNDC3A RUNDC3B RXFP4 RXRG RYR2 S100A12 S100A14 S100A7 S100A7A S100P S1PR5 SACK1A SACK1E SALL4 SAMD5 SAMD9 SAMD9L SASH1 SBSPON SCARA3 SCARA5 SCEL SCG2 SCG5 SCGB2A1 SCGB3A1 SCIN SCN2B SCN7A SCN8A SCNN1A SCNN1B SCNN1D SCT SDK2 SDS SEC14L5 SEC61G SELENBP1 SEMA3B SEMA3C SEMA3E SEMA3G SERINC2 SERP2 SERPINA11 SERPINA5 SERPINA9 SERPINB10 SERPINB11 SERPINB12 SERPINB13 SERPINB2 SERPINB7 SERPINE1 SERPINE2 SERPINH1 SERPINI2 SFRP1 SFRP5 SFTA2 SGIP1 SGK2 SGSM1 SH2D2A SH2D5 SH3BGRL2 SH3GL3 SHANK1 SHANK2 SHC3 SHISA2 SHISA6 SHISAL1 SHMT1 SHOX2 SHROOM3 SIGLEC10 SIGLEC12 SIGLEC7 SIK1 SIM2 SIRPA SLAMF7 SLAMF8 SLAMF9 SLC10A1 SLC12A5 SLC13A2 SLC13A5 SLC15A3 SLC16A1 SLC16A11 SLC16A14 SLC16A6 SLC16A7 SLC16A9 SLC17A7 SLC19A3 SLC1A7 SLC22A1 SLC24A2 SLC24A5 SLC25A21 SLC25A23 SLC25A25 SLC25A4 SLC26A2 SLC26A6 SLC27A6 SLC28A3 SLC29A2 SLC2A1 SLC2A4 SLC2A6 SLC2A9 SLC34A3 SLC35F1 SLC38A3 SLC38A5 SLC44A3 SLC44A5 SLC4A3 SLC4A4 SLC52A2 SLC5A9 SLC60A1 SLC6A1 SLC6A11 SLC6A12 SLC6A13 SLC6A15 SLC6A2 SLC6A4 SLC7A11 SLC7A2 SLC7A5 SLC7A7 SLC7A8 SLC9A2 SLC9A3 SLCO1A2 SLCO1B3 SLCO4C1 SLIT2 SLIT3 SLITRK2 SLITRK5 SLPI SLURP1 SLX4IP SMAD9 SMCO2 SMIM10 SMIM10L2B SMIM31 SMIM5 SNAI2 SNAP25 SNCA SNCG SNED1 SNTG2 SNX10 SNX31 SOD3 SOHLH2 SORBS1 SORBS2 SORCS1 SORCS2 SOWAHB SOX10 SOX11 SOX17 SOX21 SOX5 SOX8 SP110 SP5 SPACA4 SPAG16 SPARC SPARCL1 SPATA18 SPATA6 SPATA6L SPC24 SPHK1 SPINDOC SPINK5 SPINK6 SPINK7 SPNS2 SPOCD1 SPP1 SPRED3 SPRR2G SPRR3 SPRR4 SPRY2 SPSB4 SPTBN4 SPX SRPX ST6GALNAC1 ST8SIA2 STAT1 STAT2 STATH STC2 STEAP1B STIL STK32A STMN2 STON2 STOX2 STRA6 STRIP2 STX1A STXBP6 SUCNR1 SUGCT SULF1 SULF2 SULT1C4 SUSD4 SUSD5 SVEP1 SVIP SVOPL SYBU SYCN SYCP3 SYDE2 SYN3 SYNDIG1 SYNE4 SYNGR1 SYT12 SYT8 SYTL4 SYTL5 TAC1 TACR1 TACSTD2 TAGLN3 TAMALIN TAP1 TCEA3 TCEAL2 TDO2 TDRD10 TEDC2 TENM2 TENM3 TERT TESC TEX101 TF TFCP2L1 TFEC TFF1 TFF3 TFPI2 TGFA TGFB3 TGFBI TGFBR3 TGM1 TGM2 TGM3 TGM7 TH THBS2 THRSP THSD1 THSD4 THSD7B THY1 TIMP3 TIMP4 TJP3 TK1 TLCD4 TLE2 TLE6 TLN1 TLR10 TLX1 TM4SF19 TM6SF2 TMC4 TMC7 TMED7-TICAM2 TMEFF1 TMEM100 TMEM123 TMEM125 TMEM132A TMEM132C TMEM150B TMEM17 TMEM178A TMEM178B TMEM213 TMEM229B TMEM232 TMEM238L TMEM26 TMEM278 TMEM52 TMEM59L TMEM61 TMEM86A TMEM88 TMEM92 TMPRSS11A TMPRSS11B TMPRSS11E TMPRSS2 TMPRSS5 TMSB10 TMT1A TMT1B TNC TNFAIP6 TNFRSF12A TNFRSF13B TNFRSF18 TNFRSF4 TNFRSF6B TNFRSF8 TNFRSF9 TNFSF10 TNFSF4 TNIP3 TNMD TNS3 TNXB TOP2A TOR4A TOX3 TPBG TPO TPPP TPX2 TRABD2B TRAM2 TREM2 TREML1 TRHDE TRIM2 TRIML2 TRIP13 TRMT9B TROAP TRPA1 TRPM1 TRPM3 TRPM6 TRPV3 TRPV6 TSPAN10 TSPAN12 TSPAN8 TSPOAP1 TTC6 TTC9 TTK TTLL10 TTLL11 TTYH3 TUB TUBB3 TXN TYMP TYRP1 UBE2C UBE2L6 UBXN10 UCHL1 UCN2 UGT1A1 UGT1A4 UGT1A6 UGT1A7 ULBP1 ULBP2 ULBP3 UPK1A USB1 USH1G USP18 USP44 UTS2 VAV2 VCAN VEGFC VEGFD VIP VIT VOPP1 VSIG10 VSIG10L VSIG2 VTCN1 VWA2 WARS1 WDHD1 WDR17 WDR49 WDR86 WEE1 WFDC12 WFDC5 WIF1 WNK2 WNK3 WNK4 WNT10A WNT2 WNT3 WNT7A XAF1 XCL1 XK XKR4 XPNPEP2 XPR1 XRCC2 YBX2 ZBP1 ZBTB16 ZBTB7C ZCWPW2 ZDHHC11 ZDHHC11B ZDHHC15 ZFP2 ZFP28 ZFP36 ZFP92 ZG16B ZIC2 ZMAT1 ZNF114 ZNF135 ZNF273 ZNF331 ZNF334 ZNF385D ZNF415 ZNF469 ZNF474 ZNF536 ZNF540 ZNF676 ZNF677 ZNF704 ZNF711 ZNF727 ZNF728 ZNF750 ZSCAN18
Column: DataSheet_2.xlsx-Supplemental_Table_3-gene
Caption: Click here for additional data file

Genes (8): BUB1 CDKN3 CKAP2L DLGAP5 KIF14 KIF18A KIF23 TTK
Column: DataSheet_2.xlsx-Supplemental_Table_4-Gene; DataSheet_2.xlsx-Supplemental_Table_4-Ensembl_id
Caption: Click here for additional data file

Paper: PMC8226229
